Paper: PMC10077681
Source: Rummagene, which extracts columns of genes from supplementary tables. Genes are given as human symbols even where the study used another organism, and not in the table's order.

Column: 12864_2023_9248_MOESM1_ESM.xlsx-Table_S4-Unnamed_7
Caption: high-quality taurine reference genome (ARS-UCD1.2) [20] with an average alignment rate of 99.83% (Table **S1**)  Supplementary Material 1
Genes (9): ALDH8A1, ASTN2, CACHD1, EXOC6B, MYB, PPP2R2B, SGK1, TMEM117, TNIP3

Column: 12864_2023_9248_MOESM1_ESM.xlsx-Table_S5-Unnamed_4
Caption: high-quality taurine reference genome (ARS-UCD1.2) [20] with an average alignment rate of 99.83% (Table **S1**)  Supplementary Material 1
Genes (282): A4GALT, AAK1, ABHD12B, ABRAXAS2, ACOT7, ACSF3, ADAM18, ADAMTS10, ADCY2, ADGRG1, ADGRG3, ADGRG5, AGAP1, AIFM3, ALB, ANGPT1, ANKRD44, APOA5, ARFGAP3, ARL2BP, ASAP2, ASB18, ASIC2, ASPHD2, ATAD2B, ATP10D, ATP13A4, ATP13A5, ATP8A2, ATXN7L3, AVPI1, BCAS3, BIRC3, BUD13, C1QTNF2, C4BPA, CACNA2D2, CAMTA1, CARD6, CCDC102A, CCDC169, CCDC7, CCL17, CCL22, CCNJL, CDH1, CHL1, CIAPIN1, CLDN16, CLOCK, CLRN2, COL18A1, COL5A1, COPB2, COPG2, COQ9, CORIN, CRKL, CTNNA2, CTTNBP2, CX3CL1, DGCR2, DGKB, DKK2, DKK3, DNAI4, DOCK3, DOCK5, DOK4, DSCAM, EEF1AKMT2, ENDOV, ERG, ESPN, ESS2, ETFA, FASTKD3, FGF12, FGFR1OP2, FOXO3, FOXP2, FRMD4B, GCA, GDF15, GINS2, GK5, GLIS3, GNRH1, GPR157, GPR160, GRID2, GRM7, GSC2, GSE1, GYPA, GYPB, HES2, HMGA2, HPS4, IDO2, IFNAR2, IL1RAP, IMMP2L, INA, ISL2, ISOC2, ITPR2, KCNAB1, KCNH7, KCNIP4, KCNJ15, KCTD5, KCTD9, KDR, KIF17, KIF1B, KLF12, LDLRAD4, LEPR, LMBR1, LMBRD1, LPL, LRRC2, LRRC25, LRRC74B, LRRC9, LSM4, LTF, LZTR1, MAP3K9, MAPK1, MARK4, MARVELD1, MB21D2, MBIP, MDGA2, MEF2A, MEIS1, METTL14, MLLT3, MNAT1, MOB4, MPP7, MRPS22, MS4A2, MS4A3, MS4A7, MUC2, MUC6, MYO1F, NAALADL2, NAT14, NCKAP5, NDUFS4, NF2, NFU1, NIM1K, NIN, NIPSNAP1, NKAIN2, NKX2-1, NPY2R, NUP205, OR1K1, OR2M5, OR2T11, OR2T12, OR2T2, OR2T27, OR5C1, OR7D2, OR9K2, OSBPL11, PCDH18, PCDHGA2, PCDHGA8, PCDHGB4, PCGF6, PCNX1, PDCL, PDE4D, PDGFRA, PDPK1, PDZRN3, PGD, PGPEP1, PHC3, PHF14, PHF21B, PKNOX1, PLAAT1, PLEKHG5, PLLP, PLS1, POGLUT3, POLR2C, PPIL2, PRKCI, PRSS23, PRSS27, PSAT1, PTHLH, PTTG1, PYGL, RALB, REG3A, REG3G, RIMBP2, RNASEH2B, RNF180, ROBO3, RPL28, RPTOR, RTP3, SBF2, SCAPER, SCHIP1, SCUBE1, SDK1, SEC24D, SERPINI1, SETD5, SH2D5, SH3RF2, SHC3, SHISA7, SLC17A2, SLC17A3, SLC25A1, SLC41A2, SLC6A1, SLU7, SMAD9, SOX5, SP3, SPAG16, SPART, SPHKAP, SRRD, SSBP4, SSC5D, ST6GAL2, SULT1C2, SULT1C4, TBC1D5, TBX19, TCF3, TENM2, TFDP2, THAP7, THOC5, THSD4, THUMPD3, TIA1, TLL1, TM7SF3, TMEM131, TMEM132D, TMEM161B, TMEM165, TMEM207, TMUB2, TNFRSF25, TP53BP2, TSSK1B, TSSK2, TTLL12, TUBA3E, UBE2S, UBTF, USP47, UXS1, VRK2, WDR20, YPEL1, ZFP36L1, ZFYVE27, ZMYM1, ZMYM6, ZNF628, ZNF74, ZPR1

Column: 12864_2023_9248_MOESM1_ESM.xlsx-Table_S6-Unnamed_4
Caption: high-quality taurine reference genome (ARS-UCD1.2) [20] with an average alignment rate of 99.83% (Table **S1**)  Supplementary Material 1
Genes (607): AADAC, ABCA7, ACAP1, ACAP3, ACER1, ACTR2, ADAMTS6, ADAMTSL3, ADCK5, AGAP2, AGO1, AGO3, AGO4, AGRN, AKAP10, ALKBH7, AMD1, ANAPC10, ANGPTL7, ANKHD1, ANKRD17, ANKRD35, ANKRD45, ANKRD65, ANP32E, APH1A, ARHGAP45, ARID1B, ARID2, ARID3C, ARIH1, ARL15, ARL5C, ASS1, ASTN2, ATAD3A, ATG10, ATL1, ATP1B3, ATP6V0D1, ATXN2, ATXN7L3, AURKAIP1, AUTS2, AZU1, B3GALT6, BAG4, BBS4, BEND3, BMP2, BOP1, BRAP, BRD8, C1QTNF12, CA10, CA14, CA6, CACNA1C, CACNA2D2, CACNB1, CALCB, CAMTA1, CASZ1, CATSPERQ, CCDC138, CCDC170, CCDC28B, CCDC93, CCL19, CCL21, CCL22, CCL27, CCNL2, CD164L2, CD24, CD44, CD68, CDC23, CDC25B, CDC25C, CDH12, CDH23, CDK1, CDK11B, CDK12, CDK4, CDS1, CENPB, CENPS, CEP57L1, CEP63, CEP95, CERCAM, CFD, CHIC2, CHRNB1, CIART, CLCN6, CLDN12, CLPP, CNPY3, CNTN4, COPG2, CORT, CPSF1, CPTP, CSF2RA, CTNNA1, CUX1, CX3CL1, CXXC5, CYB561D2, CYB5D1, CYP19A1, CYP27B1, CYP2R1, CYSTM1, DCAF5, DCLK3, DCP1B, DCTN3, DDHD2, DDX41, DEF8, DENND1A, DFFA, DGAT1, DGCR6L, DIS3L2, DISP3, DLGAP2, DMGDH, DNAAF4, DNAH2, DNAJB4, DNM3, DOCK3, DOK3, DPM2, DVL1, DYM, DYNC1H1, DYNC2I2, EAF2, EDAR, EEF1AKMT1, EEIG1, EGR1, EHBP1, EHBP1L1, EIF4A1, EIF4EBP3, EIF5A, ELANE, ELL, ELMO1, EML2, EMSY, ENDOV, ENO1, ERBB4, ERCC1, ERCC2, ERGIC2, ETF1, ETFA, EVX1, EXOC5, FAM13B, FAM162A, FAM193B, FAM216A, FAM53C, FANCA, FBXL20, FBXL6, FBXO22, FCN3, FGF11, FGF12, FHOD1, FNDC10, FNDC5, FOXP2, FSTL1, FTCDNL1, FUBP1, FXR2, GALNTL6, GALT, GAS1, GBP4, GFRA3, GINM1, GK5, GLE1, GNB1, GNMT, GOLGA4, GOLM1, GPN3, GPR3, GPR4, GPS2, GPX4, GPX5, GPX6, GRAMD1C, GRB14, GRIK2, GSX2, GTF2F1, GVQW3, HAX1, HEG1, HEMK1, HERC3, HES4, HGH1, HMCN2, HMG20A, HNRNPM, HOXA1, HOXA13, HOXA2, HOXA3, HOXA4, HOXA5, HOXC10, HOXC11, HOXC12, HOXC13, HOXC4, HOXC5, HOXC6, HOXC8, HOXC9, HPCA, HS2ST1, HSD11B2, HSF1, HSPA12B, HSPA9, HTR3C, HYAL1, HYAL2, IFITM3, IFNAR2, IFT43, IFT88, IGF1, IGIP, IKZF1, IL11RA, IL17D, INTS11, IPO7, IQCB1, IRAK3, IRX3, ISG15, ISL2, ISYNA1, ITGA10, ITGB8, ITSN2, JADE2, JAZF1, KANSL1, KAT6A, KATNA1, KCNK7, KCNMB2, KCNRG, KCTD11, KCTD17, KCTD19, KDM3B, KDM4A, KDM6B, KHDRBS1, KHDRBS2, KIF20A, KIFAP3, KIT, KLC3, KLF14, KLHL17, KMT2E, KPNA1, KPNA6, KRT81, KY, KYAT1, LATS1, LCORL, LEPR, LIN28B, LLPH, LRP1B, LRP5, LRRC36, LSM1, MAB21L1, MACF1, MAF1, MAP3K11, MAP3K6, MAPKAPK3, MARK4, MB21D2, MC1R, MDGA2, MED1, MED16, MEIS1, MIB2, MISP, MPDU1, MRC2, MROH1, MRPL20, MRPS21, MTOR, MXRA8, MYO9A, MYT1L, NAA35, NAA38, NAA50, NADK, NAE1, NBEA, NCOA1, NCOA2, NEGR1, NEK5, NEO1, NEURL4, NEUROD2, NEXN, NFIC, NIM1K, NLGN2, NME5, NOC2L, NPPA, NPPB, NPPC, NPRL2, NPTX1, NRDC, NRG2, NUP43, NXPE2, NXPE4, ODF2, OGDH, OLIG1, OLIG2, OPA3, OPLAH, OR2T4, OR4A16, OR5AS1, OR5D14, OR5D18, OR5L1, OR6C1, OS9, OTX1, PALM, PARP10, PCDH18, PCNX1, PCNX3, PDCD2, PDE3B, PDE4D, PDGFRA, PDLIM7, PDS5B, PDSS2, PEAK1, PERM1, PEX14, PGBD5, PHACTR4, PHF20, PHLDB2, PIAS3, PIP5KL1, PKD2L2, PKN3, PLEKHG4, PLPPR3, PLSCR3, POLR1G, POLR2A, POLR2E, POMP, PPM1B, PPM1L, PPP1CC, PPP1R13L, PPP1R1B, PPP2CA, PPTC7, PRAM1, PRKAG2, PRODH, PRPF3, PRPSAP2, PRTN3, PSD2, PSMD14, PSPN, PSTPIP1, PTBP1, PTPN12, PTPRF, PURA, PUSL1, RAB11FIP2, RAD9B, RANBP2, RASA3, RASAL2, RASSF1, RBBP8, RBMS3, RBP7, RCC1, RCN2, REEP2, RELA, RERE, REXO4, RGS7, RGS7BP, RNF19B, RNF223, RPL19, RPL34, RPP25L, RUNX2, S100PBP, SAMD11, SAMHD1, SAV1, SBNO2, SCAPER, SCNN1D, SCRT1, SCX, SELENOF, SEMA3D, SENP3, SERPINA6, SESN1, SET, SGSH, SH2B3, SHISAL2B, SHMT1, SHQ1, SIGMAR1, SIPA1, SIX6, SKAP1, SKP1, SLC10A6, SLC12A8, SLC15A2, SLC26A11, SLC27A5, SLC2A5, SLC35E2B, SLC35G6, SLC45A1, SLC46A3, SLC52A2, SLC9A5, SLC9A8, SLC9C2, SLMAP, SMAD7, SMCR8, SMURF2, SOX15, SP3, SPATA2, SPATA31F1, SPATC1, SPEF1, SPEM1, SPEM2, SPIRE2, SPOPL, SPTAN1, SRA1, SREK1IP1, SSBP4, SSU72, ST6GALNAC4, ST6GALNAC6, STAC2, STAR, STKLD1, STRA6, SUFU, SUN3, SURF2, SURF4, SYTL1, TAOK3, TAS1R3, TBP, TBR1, TCERG1L, TCF25, TCF7, TERB1, TEX50, TFDP2, TGFB3, TGIF1, THADA, THAP12, TIPARP, TLK2, TMBIM4, TMCO1, TMEM102, TMEM115, TMEM132D, TMEM208, TMEM222, TMEM240, TMEM256, TMEM266, TMEM278, TMEM54, TMEM88, TMEM95, TMIGD1, TMPRSS6, TMTC1, TMUB2, TNFSF12, TNFSF13, TNK1, TNR, TOP1, TOP3A, TOX, TPPP3, TRIM13, TRIM28, TRPM6, TRPS1, TSPAN3, TSPAN31, TTLL5, TUBB3, TUSC2, TXLNA, UBAP2L, UBE2D1, UBE2J2, UBE2Q2, UBE4B, UBIAD1, UBTF, ULK2, UNC79, USF3, USP13, UXS1, VPS29, VWA1, WAC, WASF2, WDFY3, WDR36, WDR5B, WDR97, WEE1, WHRN, XPO6, XRN1, YARS1, ZBTB10, ZBTB4, ZBTB45, ZDHHC1, ZDHHC12, ZFC3H1, ZFP36L2, ZMIZ2, ZMYND10, ZNF143, ZNF148, ZNF236, ZNF276, ZNF446, ZSWIM5

Column: 12864_2023_9248_MOESM1_ESM.xlsx-Table_S7-Unnamed_4
Caption: high-quality taurine reference genome (ARS-UCD1.2) [20] with an average alignment rate of 99.83% (Table **S1**)  Supplementary Material 1
Genes (514): ABHD12B, ABTB2, ABTB3, ACADVL, ACAP1, ACTR10, AGTPBP1, ALG11, ALOX12, ALOX15, ANGPTL6, ANKHD1, AP5M1, APBB3, APOL3, ARHGAP26, ARID4A, ARL4C, ARMH4, ARRB2, ARRDC2, ASCL4, ASGR1, ASGR2, ASTN2, ATF7, ATL1, ATP1B2, ATP5MC2, ATP7B, AUH, AVPR1B, B3GNT3, B4GALT5, B4GALT7, BCL6B, BECN2, BPIFC, BRD8, CA6, CALCA, CALCB, CALCOCO1, CAMK1D, CAMLG, CAMTA1, CAPRIN1, CAT, CATSPER3, CBX5, CCDC124, CCDC138, CCDC198, CCDC3, CCDC70, CCNH, CD14, CD1A, CD1D, CD59, CD68, CDC123, CDC23, CDC25C, CDKL3, CEBPB, CELF4, CERS1, CHML, CHRNB1, CISD1, CIST1, CKAP2, CLCA4, CLDN7, CLEC10A, COL23A1, COL5A3, COLGALT1, COMP, COPB1, COPE, COPZ1, CRCT1, CRLF1, CRNN, CRTC1, CTDNEP1, CTNNA1, CXCL16, CXXC5, CYP2R1, CYSTM1, DACT1, DBN1, DDX41, DDX46, DDX49, DHRS12, DHTKD1, DIRAS2, DLG4, DNAH2, DNAJB6, DNAJC15, DNAJC18, DND1, DNMT1, DOK3, DTX3L, DVL2, DYRK3, EBAG9, ECHDC3, ECSCR, EDAR, EFNB3, EGR1, EIF2D, EIF3G, EIF4A1, EIF4EBP3, EIF5A, ELF5, ELL, ELP5, ENO1, ENOX1, ENTPD3, ENY2, EPSTI1, ERRFI1, ETF1, ETFA, EXO1, EXOC5, F12, FAM13B, FAM193B, FAM216B, FAM53C, FBXL12, FBXL7, FBXO22, FBXO3, FBXO7, FCHO1, FDX2, FER, FGF1, FGF11, FGFR1OP2, FH, FHOD3, FKBP8, FSTL4, FTMT, FXR2, GABARAP, GAPT, GCC2, GDF1, GDF15, GFRA3, GIN1, GOLM1, GPR157, GPR21, GPR84, GPS2, GRK6, GSDME, GTSF1, HARS1, HARS2, HAS2, HBEGF, HJURP, HNRNPA0, HNRNPA1, HNRNPAB, HOMER3, HOXC10, HOXC11, HOXC12, HOXC13, HOXC4, HOXC5, HOXC6, HOXC8, HOXC9, HS2ST1, HSPA9, ICAM1, ICAM3, ICAM4, ICAM5, IFI30, IGIP, IK, IKBKE, IL12RB1, IL9, INSC, INSL3, INTS13, INTS6, IPMK, IQCN, ISCA1, ISL2, ISYNA1, ITGA5, ITPR2, JADE2, JAK3, JUND, KCNAB1, KCNN1, KCTD11, KDM3B, KIAA0586, KIAA1328, KIAA1549L, KIF20A, KIRREL1, KLHL26, KLHL3, KMO, KPRP, KXD1, LCE3C, LECT2, LIMS1, LMAN2, LMBR1, LMO2, LMO3, LRFN5, LRRC25, LRRTM2, LSM4, MAN2A1, MAP1LC3C, MAP1S, MAP4K5, MAPKAPK2, MAST3, MATR3, MED11, MEF2C, MGST1, MNX1, MPDU1, MPV17L2, MROH2A, MRPL4, MUC2, MUC6, MVB12A, MXD3, MYOT, MZB1, N4BP3, NAA30, NAA35, NAT10, NCK2, NDUFA2, NEK3, NEK5, NEURL4, NFE2, NHP2, NIBAN3, NIN, NLGN2, NME5, NOM1, NPY, NRG2, NSD1, NUDCD1, NUDT5, NXNL1, OLFM2, OLIG1, OPN3, OR1B1, OR1J1, OR1K1, OR1L1, OR1L3, OR1L6, OR1Q1, OR5C1, OR5D18, OR7E24, OSBPL3, OTX2, P2RY11, PAIP2, PAM, PAPPA, PARK7, PARP14, PARP9, PCBD2, PCDHA13, PCDHA3, PCTP, PDCL, PDE3B, PDE4C, PDE4D, PDLIM7, PEDS1, PELP1, PER3, PFDN1, PFN3, PGLS, PGPEP1, PHF23, PHYKPL, PIK3R2, PIN1, PITX1, PJA2, PKD2L2, PKHD1L1, PLD5, PLK2, PLSCR3, POLR2A, PPAN, PPIP5K2, PPP2CA, PRDM4, PRELID1, PROB1, PROSER2, PRR7, PSD2, PSMA1, PSMA3, PTGIS, PURA, PWP1, PYGL, R3HDM1, RAB24, RAB3A, RAB3C, RABGAP1, RANBP2, RASA1, RASSF5, RAVER1, RBFOX2, RC3H2, RCN2, RDH8, REEP2, RERE, REX1BD, RGS14, RGS7, RHEX, RMND5B, RNASEK, RNF114, RNF32, RPL18A, RPTN, RRAS2, RTCB, RUMY1, S1PR2, SAR1B, SAT2, SAV1, SCAPER, SEC24A, SEC61A2, SELENOF, SENP3, SERP2, SERPINE3, SGCD, SH3GLB1, SH3RF3, SHBG, SIL1, SKP1, SLC12A8, SLC15A5, SLC16A11, SLC16A13, SLC23A1, SLC25A48, SLC27A1, SLC2A4, SLC34A1, SLC35A4, SLC35F4, SLC35G6, SLC45A1, SLC4A9, SLC5A5, SLC5A7, SLC9A8, SMAD5, SMIM2, SMIM32, SMIM33, SMUG1, SNAI1, SOWAHC, SOX15, SPATA2, SPATA24, SPEM1, SPEM2, SPON1, SPP2, SPSB1, SRA1, SRFBP1, SRGAP2, SSBP4, SSPN, ST6GAL2, STING1, STRBP, SUGP2, SULT1C2, SULT1C3, SULT1C4, SYBU, SYK, SYN3, TCF7, TCHH, TCHHL1, TGFB2, TGFBI, THSD1, TIMM9, TM7SF3, TMCO6, TMED9, TMEM100, TMEM102, TMEM132D, TMEM161B, TMEM221, TMEM256, TMEM266, TMEM59L, TMEM95, TMX1, TNFRSF9, TNFSF12, TNFSF13, TNK1, TOMM20L, TOX3, TP53, TPGS2, TRIM32, TRIM9, TRPC7, TRPM8, TSC22D1, TUT7, TXNDC15, TYK2, UBA52, UBE2B, UBE2D1, UBE2D2, UBE2V1, UBE3C, UBL5, UGT1A1, UGT1A6, UNC13A, UPF1, UPF2, UTS2, UXS1, VAMP3, VDAC1, VPS36, WDFY2, WDR55, WDR64, WNT8A, WRAP53, XTBD1, YBX2, ZBTB26, ZBTB4, ZBTB6, ZGLP1, ZMAT2, ZMYND15, ZNF148, ZNF177, ZNF266, ZNF385A, ZNF699, ZRANB3

Column: 12864_2023_9248_MOESM1_ESM.xlsx-Table_S8-Unnamed_3
Caption: high-quality taurine reference genome (ARS-UCD1.2) [20] with an average alignment rate of 99.83% (Table **S1**)  Supplementary Material 1
Genes (45): ANKHD1, ASTN2, CACNA2D2, CAMTA1, CDC23, CXXC5, CYSTM1, DNAH2, DOCK3, ELL, EXOC5, FAM13B, FGF12, FOXP2, GPR157, HOXC8, ITPR2, KCNAB1, KDM3B, LEPR, LSM4, MDGA2, MEIS1, NIM1K, NIN, NRG2, PDE3B, PDE4D, PDGFRA, PDLIM7, PSD2, PURA, PYGL, RANBP2, RCN2, RERE, RGS7, SCAPER, SELENOF, SLC12A8, SLC9A8, TM7SF3, TMEM132D, TMEM266, TMUB2

Column: 12864_2023_9248_MOESM1_ESM.xlsx-Table_S13-Unnamed_5
Caption: high-quality taurine reference genome (ARS-UCD1.2) [20] with an average alignment rate of 99.83% (Table **S1**)  Supplementary Material 1
Genes (259): AAGAB, ACAP2, ADAMTS15, ADAMTS17, ADCY2, ADGRL3, ADRB2, AGAP1, AGAP2, AGAP3, AGBL4, AK2, AKAP6, ANHX, ANXA3, ANXA6, AOX1, AP3B1, AP3S2, APPBP2, ARHGAP27, ARHGEF10L, ARHGEF37, ARPIN, ARSK, ASB10, ATP6V0D2, ATP8A1, ATP8A2, ATPSCKMT, ATRNL1, ATXN1, ATXN10, BABAM2, BCAP29, BCAS3, BEST3, BIN2, BLMH, CACNA1C, CALN1, CAMK2B, CAMKMT, CAMTA1, CAP2, CAPN15, CCDC146, CCDC69, CD28, CDC5L, CDKAL1, CHPF2, CKMT1A, CLSTN2, CNTNAP2, COPA, CPB1, CSMD1, CTNNA3, CTPS1, CYLD, DCAF8, DENND3, DLG2, DNAH5, DNM3, DOCK2, DRC11L, EBF3, EFCAB3, ELMO1, EPHA6, ERBB3, FAM184A, FARP1, FARS2, FASTKD3, FBXL7, FETUB, FOXK2, FOXN3, FRAS1, FRS2, FSBP, GBX1, GCK, GCKR, GHR, GHRL, GIPC2, GJB5, GRID2, GRID2IP, GRIK3, GRM5, GSE1, HEY2, HLCS, HMGCLL1, HPCAL1, HPCAL4, HSD17B7, HTR4, IKZF4, IL1B, IL1RAP, IMMP2L, IMMT, IQCM, IRAK2, JAK2, KALRN, KAZN, KCNH1, KCNIP4, KCNJ6, KCNK13, KCNMA1, KCNN2, KCTD10, KCTD16, KIAA0825, KIAA1549L, KIF13A, KIF3C, KIRREL3, LGALS3BP, LHFPL3, LMO1, LRP1B, MACROD2, MAP2K5, MAP4K3, MBD3L1, MCC, MCCC1, MCCC2, MDGA2, METTL24, METTL2A, MGAT4C, MGMT, MORN5, MRPL33, MRPL35, MTFMT, MTRR, MUC16, MYBPC1, MYH15, MYLK4, MYRFL, MYRIP, NCOA7, NCSTN, NECAP2, NEGR1, NFIA, NFIB, NTM, NUB1, NXN, NXPH1, OPCML, P3H2, PAK2, PARP16, PCDH9, PDZD2, PEA15, PID1, PIGQ, PKIA, PLA2G4F, PLCL1, PLCZ1, POLR1A, PRELID2, PRKAG2, PRPF4, PRPF40A, PRPF40B, PRTG, PTCD3, PWWP2A, PYGO1, RAB11FIP3, RAB4A, RAD54B, RAPSN, RASAL2, RBFOX2, RBKS, RBM19, RBM20, REEP1, RELB, RELL1, RELL2, RELN, RGS22, RIC3, RIMBP2, RNF19B, RPH3A, RPH3AL, RSRC1, S100PBP, SCN2A, SCN3B, SCUBE2, SEL1L3, SERPINE2, SHARPIN, SHISA6, SHISA9, SLC28A3, SLC34A2, SLC35D4, SLC35F6, SLC45A4, SLX9, SMAGP, SNX25, SORCS1, SPAG16, SSBP2, STK24, STK32A, STOX2, SUPT3H, SYNM, SYT1, SYT11, SYT14, TBC1D19, TENM3, TLK2, TMCC1, TMCC3, TMEM178B, TMEM181, TMEM207, TMPRSS3, TUBA1A, TUBGCP4, TUBGCP5, UBASH3A, VIRMA, VPS39, VTI1A, YARS1, ZIM3, ZNF106, ZNF268, ZNF438, ZNF536, ZNF710, ZNF804B
